Paper: PMC8120436
Source: Rummagene, which extracts columns of genes from supplementary tables. Genes are given as human symbols even where the study used another organism, and not in the table's order.

Column: fphys-12-623893.nxml--Bone-derived_mediator
Caption: in the nervous system, highlighting how their exercise-induced modulation may potentially benefit both organs (**Table 5**)  Bone to brain communication: hormones and peptidesOCNLCN2sclerostinDkk1FGF23OPNRANKLBMPsBDNFIGF-1
Genes (7): SOST LCN2 SPP1 BGLAP FGF23 TNFSF11 BDNF
